Paper: PMC11246447
Gene lists read by software from the paper's tables and supplementary files (Rummagene). Names were converted to human gene symbols, whatever the organism studied; row order is not kept.

Column: 41598_2024_Article_67235.nxml-Table_2-Unnamed_5
Genes (8): ARID1A KRAS MSH6 NOTCH2 POLE RB1 RNF43 TP53

Column: 41598_2024_67235_MOESM1_ESM.docx-0-Table_S1_Genomic_alterations_identified_for_each_patients_in_basal_plasma_samples_1
Genes (13): APC AR BRAF ESR1 FBXW7 FGFR2 IDH1 KRAS MAP2K1 MTOR PIK3CA RET TP53

Column: 41598_2024_67235_MOESM1_ESM.docx-1-Altered_gene
Genes (8): FBXW7 FGFR2 GNAS KRAS PDGFRA PIK3CA PTEN TP53

Column: 41598_2024_67235_MOESM1_ESM.docx-2-Table_S3_Genomic_alterations_identified_for_each_patient_in_the_progression_plasma_sample_1
Genes (6): FBXW7 FGFR3 GNAS KRAS MET TP53

Column: 41598_2024_67235_MOESM1_ESM.docx-3-Table_S4_Genomic_alterations_identified_for_each_patients_in_tissue_samples_1
Genes (12): ARID1A ATRX ERBB3 ERBB4 FANCD2 KRAS MSH6 NOTCH2 POLE RB1 RNF43 TP53
